Paper: PMC9291079
Source: Rummagene, which extracts columns of genes from supplementary tables. Genes are given as human symbols even where the study used another organism, and not in the table's order.

Column: cmar-14-2185.nxml--Gene
Caption: patient, which determined that no targeted drug could be used to promote his prognosis (**Table 1**)  Mutations Found by NGS for our PatientCARD11EGFRFGANOTCH3PAK1PPP4R2RAD51CRXRASPENUSHBP1
Genes (10): CARD11 EGFR FGA NOTCH3 PAK1 PPP4R2 RAD51C RXRA SPEN USHBP1
